Paper: PMC11554843
Gene lists read by software from the paper's tables and supplementary files (Rummagene). Names were converted to human gene symbols, whatever the organism studied; row order is not kept.

Column: 284_2024_Article_3956.nxml-Table_2-Carotenoid_standards_Fractions
Genes (8): ATP5PF F10 F2 F3 F5 F7 F8 F9
